Paper: PMC11808320
Gene lists read by software from the paper's tables and supplementary files (Rummagene). Names were converted to human gene symbols, whatever the organism studied; row order is not kept.

Column: JSP2-8-e70048-s003.docx-0-Symbol
Genes (6): TIMP1, TRPV4, ACAN, MT-CO2, IL6, MMP3

Column: JSP2-8-e70048-s002.docx-0-Gene_name
Genes (20): SMAD3, JUN, AKT1S1, CHEK2, STAT3, RPS6KA1, MARCKSL1, NFKB1, CREB1, TP53, PTPN11, MAPK3, AKT1, HSPB1, RPP38, GSK3A, MTOR, PTK2, MAP3K1, NFKBIA

Column: JSP2-8-e70048-s002.docx-0-Protein
Genes (15): NFKBIA, PTK2, MARCKS, JUN, MAPK3, AKT1, EGFR, SMAD3, CREB1, CHEK2, AKT1S1, HSPB1, STAT3, RPS6KA1, TP53
